Paper: PMC13527003
Source: Rummagene, which extracts columns of genes from supplementary tables. Genes are given as human symbols even where the study used another organism, and not in the table's order.

Column: v1.xml-Table_3-Gene_phenotype; Datasheet1.pdf-22-Gene_phenotype
Genes (6): COMT, TPMT, UGT2B7, NUDT15, CYP3A4, CYP3A5

Column: Datasheet1.pdf-9-Gene; Datasheet1.pdf-15-Unnamed_0
Genes (12): CYP2C19, CYP1A2, IFNL3, NAT2, NAT1, CYP2C8, CYP2B6, CYP2A6, CYP2C9, COMT, CYP2D6, VKORC1

Column: Datasheet1.pdf-10-CYP2D6; Datasheet1.pdf-16-CYP2E1
Genes (12): DPYD, TPMT, UGT1A1, UGT2B7, CYP3A4, CYP3A7, GSTM1, CYP4F2, GSTP1, NUDT15, CYP2E1, CYP3A5

Column: Datasheet1.pdf-11-Gene
Genes (5): NAT2, IFNL3, VKORC1, COMT, NAT1

Column: Datasheet1.pdf-12-COMT
Genes (20): CYP3A7, UGT2B7, CYP2C9, CYP2E1, GSTM1, CYP4F2, UGT1A1, CYP2D6, COMT, CYP3A5, NUDT15, DPYD, TPMT, CYP3A4, GSTP1, CYP2C19, CYP2A6, CYP1A2, CYP2C8, CYP2B6

Column: Datasheet1.pdf-13-Gene
Genes (13): CYP2E1, CYP1A2, IFNL3, CYP2B6, VKORC1, NAT1, CYP2C9, CYP2C8, COMT, CYP2D6, NAT2, CYP2C19, CYP2A6

Column: Datasheet1.pdf-14-CYP3A4
Genes (11): UGT2B7, CYP4F2, UGT1A1, NUDT15, GSTM1, CYP3A7, CYP3A4, TPMT, GSTP1, DPYD, CYP3A5

Column: Datasheet1.pdf-19-Gene
Genes (10): NAT1, CYP2C9, CYP2C8, CYP1A2, CYP2A6, CYP2B6, COMT, IFNL3, NAT2, VKORC1

Column: Datasheet1.pdf-20-CYP2C9
Genes (14): GSTM1, GSTP1, DPYD, TPMT, UGT1A1, NUDT15, CYP2E1, CYP4F2, CYP2C19, CYP2D6, UGT2B7, CYP3A4, CYP3A5, CYP3A7
